Paper: PMC6988281
Gene lists read by software from the paper's tables and supplementary files (Rummagene). Names were converted to human gene symbols, whatever the organism studied; row order is not kept.

Column: 13046_2019_1504_MOESM1_ESM.docx-0-Gene
Caption: CA according to the manufacturer’s instructions. The primer sequences were listed in Additional file **1**  Additional file 1: Table S1. Primers for qRT-PCR. Table S2. The oligo sequences for TRIM6 shRNA. Table S3. TRIM6 interaction proteins identified by LC/MS analysis. Fig. S1. The mRNA expression of several TRIM proteins was detected in mucosa tissues (n = 12), Stage I&II CRC tissues (n = 12) and Stage III&IV CRC tissues (n = 12) by qRT-PCR. Fig. S2. RNAi resistant mutant of TRIM6 rescued proliferation inhibition caused by TRIM6 shRNA in CRC cells. HCT-8 and HCT116 cells were infected with lentivirus expressing TRIM6 shRNA (shTRIM6–1 and − 2) or control shRNA (shNC), and transfected with plasmids expressing RNAi resistant mutant TRIM6. A, TRIM6 expression was detected by western blotting. B, Cell proliferation was assessed by CCK-8 assay. **P < 0.01
Genes (13): TRIM11, TRIM27, TRIM7, TRIM4, TRIM5, TRIM22, TRIM10, GAPDH, TRIM25, TRIM26, TRIM15, TRIM17, TRIM6

Column: 13046_2019_1504_MOESM1_ESM.docx-2-Protein
Genes (24): EEF1A1, HSPA8, LCN1, APOB, KIF11, ABCF1, TUFM, ACTG2, APOA1, ACTA1, BTG2, GFPT1, NOP56, LMNA, FLNA, GSTP1, MYH7, MYH6, RAB1A, HSPA9, KCTD2, TRIM6, STK38, GTF2I
